Paper: PMC4373692
Gene lists read by software from the paper's tables and supplementary files (Rummagene). Names were converted to human gene symbols, whatever the organism studied; row order is not kept.

Column: pgen.1005097.pdf-1-Gene
Genes (6): AARS1, HARS2, KARS1, LARS2, NARS2, RARS2
